Gene lists read by software from the paper's tables and supplementary files (Rummagene). Names were converted to human gene symbols, whatever the organism studied; row order is not kept.

Genes (28): ACKR3, CADM3, CDH1, CDH16, CDH3, CXCL1, CXCL2, CXCL3, CXCL5, CXCL6, CXCL8, DSP, FN1, ITGA6, ITGAV, ITGB1, ITGB6, ITGB8, KRT15, KRT16, KRT6A, KRT6B, NFKBIZ, TNFAIP3, TNFAIP6, TNFRSF10D, TNFRSF21, VIM
Column: v1.xml-Table_1-Symbol

Paper: PMC3622948
